Paper: PMC9530606
Gene lists read by software from the paper's tables and supplementary files (Rummagene). Names were converted to human gene symbols, whatever the organism studied; row order is not kept.

Column: Table_7.xlsx-Sheet1-Unnamed_1
Caption: containing these top genes and how they are affected in the different strains ( **Supplementary Table 7**)  Combined set of most significant differentially expressed genes across viral isolates and time points  Click here for additional data file
Genes (63): ARHGAP23 MUC20 RNF39 MBOAT7 SLC43A2 CLPTM1L AGPAT1 MAP3K15 TRIM27 DAXX HSPA1B BDP1 ADI1 TSEN34 ZBTB22 DECR2 QTGAL DNAJA3 LENG9 NRG4 NDUFA6 RSPH14 PRTG PPP1R3B TUBB ZBED6 PPP1R11 GON7 NOMO1 MDC1 MCCC2 TAPBP DENND11 EIF3CL PRRC2A NDE1 PPP1R10 PPP1R18 C4orf36 AGXT PLCH2 NSF IFITM10 ENTREP3 COMMD3-BMI1 GSTT2 HSD17B8 UGT1A10 DDX39B GARRE1 GPANK1 ABCF1 ZNF100 PSMB8 MAML1 ASDURF TMEM50B VPS52 GSDMC INTS3 SLC30A8 PRR3 RING1
